Paper: PMC3952552
Gene lists read by software from the paper's tables and supplementary files (Rummagene). Names were converted to human gene symbols, whatever the organism studied; row order is not kept.

Column: v1.xml-Table_1-Gene_name; v1.xml-Table_2-Gene_name; v1.xml-Table_3-Gene_name
Genes (20): PTPN22 RNLS GLIS3 CLEC16A CTLA4 SH2B3 ITPR3 IFIH1 INS CTRB2 PKD2 ERBB3 PRKCQ CTSH CD69 IL27 CENPW SIRPG PTPN2 SKAP2
